Gene lists read by software from the paper's tables and supplementary files (Rummagene). Names were converted to human gene symbols, whatever the organism studied; row order is not kept.

Genes (19): RPS29 RPS27 RPS15 RPS26 RPS21 RPS23 FAU RPS19 PSMD1 RPS25 RPS20 RPS17 RPS28 RPS16 RPS18 RPS13 RPS24 HTR1E RPS5
Column: pone.0126558.s007.xlsx-Sheet1-S2_Table_The_probe_sequences_used_for_searching_bHLH_proteins
Caption: bHLH proteins and reference bHLH sequences of Oryza sativa, Physcomitrella patens, and Chlamydomonas reinhardtii (**S2 Table**)  The probe sequences used for searching bHLH protein.(XLSX)  Click here for additional data file

Paper: PMC4436304
